Paper: PMC7093184
Gene lists read by software from the paper's tables and supplementary files (Rummagene). Names were converted to human gene symbols, whatever the organism studied; row order is not kept.

Column: aging-12-102874-s003..docx-0-Gene_Symbol
Caption: Figure 2, and the full list of these RNAs could be referred to the **Supplementary Tables 1**
Genes (509): SPINK2, PIP5K1B, MGP, PLS1, DES, PKP2, TNXB, ENO2, SGCA, ATAD2, ABI3BP, CD40, UPK3B, ACACB, DPY19L1, MFAP5, LEPR, TBXA2R, PLP1, CCL11, ECT2, MBP, SLIT2, KIF11, S1PR1, VSIG4, PTGIS, OPN3, CFP, APOLD1, TPM2, CEP55, PCLAF, PDLIM5, RAPGEF3, ADH1B, SRPX, ADIPOQ, KIF20A, JAM2, FAM107A, HSD17B6, MRPL19, STAB2, CKAP2, NRN1, RRAD, FBXO5, ZBED4, RGS5, PLIN1, FDX1, MAL, FXYD1, SH3YL1, SHCBP1, COL4A6, BCAP29, SPC25, GATA6, TSC22D3, MEOX1, L1CAM, IVNS1ABP, ITGB1BP2, RBM47, ATP2A3, CASQ2, PRPH, CMA1, DTL, EPHA3, FCER1A, PECAM1, ACTG2, PLVAP, RRM2, CCL21, IDI1, GPC3, ABAT, SCRG1, EZH2, TIMM17A, FABP3, PCP4, EMCN, TMEM97, DPEP2, STYK1, COL4A3, MEOX2, NDC1, PTGER3, KIF2C, ACTA2, AEBP1, TOM1L1, HOXC6, NGF, MCCC2, SYNE3, CCN5, TSPAN7, MCM9, ADAM12, LIMS2, CAVIN3, COXFA4L2, CTSG, SEC23B, PHTF1, LYSET, SLC16A1, RACGAP1, EGR1, RCAN2, CSRP1, PCNA, LHFPL6, CPM, GTSE1, VSNL1, FBLN1, MELK, GPM6A, PTGES, SYNCRIP, PCSK5, BCHE, DNAJC9, E2F5, ZFPM2, RPL37A, DHFR, POPDC2, CHI3L1, CCNA2, POLE2, SPEG, MYOC, CACNA1G, CCL19, MCM4, ASPN, SLC30A5, SLC18A2, LMOD1, AOC3, PDE2A, FMO2, IGFBP5, SULT1C2, HLX, LRRN3, HPD, TPSB2, IL7R, DCLK1, MCTP1, KCNB1, SGCG, WIF1, CDC7, RERGL, SDHAF3, SLC33A1, EPB41L4B, ANK3, GFPT1, RGS2, PLA2G2A, PDGFRL, MEIS2, CES1, ICAM1, GREM1, GIMAP5, NFIB, MYOT, SNX24, ETNK1, HSPD1, ACKR1, HOXC10, C7, CHL1, JUN, SPAG1, ABCA8, BUB1B, GGT5, CLU, KCNN3, FCGR2B, IGFBP6, SPOCK2, ITGA6, NR3C1, TAF7L, PDLIM3, ENPEP, PPP2R5C, MICAL2, GINS1, HMGCR, ERMP1, MEX3C, COL10A1, MMRN2, LPP, F2RL1, PRG4, HSPA4, CDK1, HK2, COMP, ARHGEF4, HLF, PLN, MCM10, MYLK, RCOR1, PDE1A, WSB1, RAD51AP1, PCOLCE2, PTTG1, HSPB7, GAS1, NGFR, PDGFA, SOX18, PTP4A1, LY96, KLRD1, RCBTB1, COL6A2, MN1, WNT2B, ZWINT, ELOVL6, CENPA, NPR1, LGR4, NMT2, UBE2C, TYMS, GADD45B, PPP1R12B, FOXA2, TAGLN, NNT, SEMA3G, MSH6, KCNMB1, MEGF6, MKI67, TCEAL2, BIRC5, CDH19, SCG2, REEP1, SLC39A6, HGF, SLC24A1, GRHL2, MYL9, BNC2, ZFHX4, PRELID3B, MFAP4, HACD3, AGT, LYVE1, SLC7A1, KPNA2, PLXDC1, DLAT, FOS, ZWILCH, CXCL2, TRIL, FABP4, LYPLA1, ALOX5AP, SLC25A15, PNOC, KCNH2, TOP2A, ACTC1, SLCO2A1, PDLIM7, TMEM41B, SYNPO, HSPB2, KLRC3, NCAM1, SRR, MCAM, AURKA, CPEB1, FRMD4B, GAS6, CYP2J2, ATMIN, PRC1, MMP28, DBF4, IGL, CDC45, RNASE1, LDB3, ARFGAP3, SORD, MPZL2, FGF7, ELOVL5, DSG2, TBX3, PRKCQ, CX3CL1, NKX3-2, PTPRG, FZD7, KCNMA1, NIBAN1, NTRK2, RARRES1, SELP, HMGCS1, FEN1, LAG3, HSPB8, MAB21L2, HJURP, PRLR, CCNB1, ITGBL1, KCNE4, GSTM5, HSD11B1, VWA1, SPAG5, SYN2, JUNB, SOD3, CRISP2, SSPN, FOSB, AHNAK2, SOAT1, BMP4, CCT2, PTBP3, FAM20B, COL13A1, GMNN, MAD2L1, ITIH5, MAP7, DPT, NUSAP1, KIF4A, CLDN5, CNN1, TRIP13, CAAP1, MYH11, TPD52, PBK, AMMECR1, AGTR1, NLGN4X, SLC15A2, NAT1, CENPN, SLITRK3, HPRT1, TCF21, PGRMC1, AKR1C2, TMEM47, BGN, SPA17, CLEC10A, VEGFD, PTGFR, NETO2, CFH, CDC25A, B4GALT4, LTC4S, FXYD6, ADCY7, SOX10, SLIT3, PAICS, EIF4E, YEATS4, DCPH1, COLGALT2, RPRD1A, SCD, LMCD1, NFASC, ISL1, CCNB2, LMO3, C3, RAD51, NINJ2, SGCD, PLCH1, ADIRF, MTR, FHL1, SORBS1, ACSM3, CBX7, TNS1, RELN, OIP5, PRELP, CDA, ATP2C1, APOD, S100A4, PER1, CXCL6, BUB1, NCAPG, CCN2, NUDT21, CENPU, SLC11A2, TSPAN12, TPX2, NXPH3, CADM3, AKR1C1, CAVIN1, HMGB3, HP, COL8A2, QPCT, FLNC, TOX3, COL14A1, ZFP36, PLA2G5, CKS2, SEC24A, ADAMTS3, AOX1, LRRC1, DUSP1, TIMP4, GINS3, MPZ, CPE, MYOZ3, MYOM1, SERPINA3, AURKB, RAMP3, DPYSL3, CDC6, E2F8, APOBEC3B, FOXM1, HOXA7, SEC24D, UBE2K, GCLC, CPB1, SQLE, NEK2, KLF2, S100B, FRY, F2R, KIF2A, CSPG4, PLSCR4, CCL23, CYP51A1, TIE1, RAB1A, FCN1, ITGA7, CHRDL1, PLA2G7, FZD5, TMEFF1, ZBTB10, DLGAP5, CRYAB, TNS2, SYNM, TPSAB1, KCNA5, APPL2, MXRA5, CWH43, PUS7, F5, CCN1, GEM
